Paper: PMC9667867
Gene lists read by software from the paper's tables and supplementary files (Rummagene). Names were converted to human gene symbols, whatever the organism studied; row order is not kept.

Column: fonc-12-1016542.nxml--Biomarker
Caption: including MXRA7, LAMA2, AHNAK, EMP1, MAP1A, PRKG1, SVIL, PID1, NCAM1, JAM3, and EFEMP1 ( **Table 1**)  Results of survival analysis by the KM methodology and the Cox regression approachMXRA7LAMA2AHNAKEMP1MAP1APRKG1SVILPID1NCAM1JAM3EFEMP1
Genes (11): MXRA7, SVIL, EFEMP1, EMP1, AHNAK, LAMA2, NCAM1, JAM3, MAP1A, PRKG1, PID1

Column: Table_2.xls-Sheet1-id
Caption: expressed genes were obtained through analysis of the GEO-GSE19915 dataset ( Supplementary Material , **Table2**)  Click here for additional data file
Genes (2108): TACC3, MVB12B, GATA6, EIF3L, CLN6, HRC, TUBB3, PRKAR2B, SLC17A7, PPP1R14B, MRGBP, OSBPL10, H1-4, SYNGR2, CSRP1, PCDH9, AGRN, NHSL2, TRABD2B, KIAA1614, RYR2, PIMREG, C21orf58, FAM43A, MND1, PLP1, TESMIN, TMEM71, PDE5A, EIF4E3, RBPMS, CBX2, CYP27B1, CLEC3B, RNASEH2A, LAD1, AXL, PARPBP, RCSD1, SYNE3, PLAAT5, MAP3K9, S100A11, UHRF1, PKDCC, PARVA, MCIDAS, SRF, PROS1, CSDC2, CHMP4C, FANCF, IRF5, GULP1, MYBL2, SPC24, NGF, HDAC4, DMPK, JPH2, ACYP1, CNIH2, TBC1D31, VCL, PLN, OTUB2, JUN, PCDHGB7, CDC25A, RBM20, HSF2BP, DCLK1, ZNF521, PYCR1, PPP1R3B, EPM2A, RUNX1T1, TOMM34, ST6GALNAC3, MTMR10, TONSL, TPPP, MSH5, SMTNL2, COLEC11, STK32B, H2BC12, XPNPEP2, RELL2, NXPH3, MARVELD2, COLEC12, CMA1, SNRK, MARCKSL1, CLEC3A, ANKRD29, KIF2C, STXBP2, BIRC5, LAMA4, SOCS3, CSRNP3, TMEM223, EYA1, KNL1, KIF26A, C11orf96, DUSP3, OTX1, ABL1, ZFHX4, AKAP7, ARHGAP20, KLHL17, KAT2A, HENMT1, RTN4R, SCUBE1, ID2, KLF2, DCHS1, EGR2, STYK1, DACH1, TNFAIP3, DIRAS1, PRC1, CIPC, TSC22D1, MYL9, KCNE4, OGN, CELSR3, CDH1, CDCP1, MMP11, CBX6, JPT1, KIF23, ERC1, MGP, IRAK3, GNAL, DCUN1D3, FKBPL, EPHX2, CENPW, MIX23, GIMAP5, FXYD6, RSPO3, TARBP1, BORA, TLCD1, CXCL2, PPARGC1A, WWTR1, MREG, TARS3, SEMA6D, SLIT3, TRIP13, PTGER3, PPM1K, DNASE1L2, GALE, C14orf132, FOS, IGSF8, IKBKE, CPEB2, AGTR1, PLA2G15, CEP85L, CACNA1C, ADCYAP1, TBX4, FLRT2, CCNL2, MARVELD3, KIF3C, TCEAL1, TWIST2, PDRG1, TGFBR2, TRAK2, SLC16A13, HROB, MNMIP1, NFATC1, PFDN6, MNX1, ADHFE1, USP2, FBXO32, NPR1, CYSLTR1, C3orf18, PLEKHO2, PLPPR4, RBKS, PCDHB4, DNMT3B, LYPLA2, LRFN5, PPP1R1A, NFATC4, CKMT2, TERT, GRIK3, CLSTN3, ADAMTS15, RFC4, ZBTB16, NUDT1, KBTBD8, MXRA7, SLC68A1, CD22, LRRC61, STK32C, PKP3, HHIP, FERMT2, ACKR4, SLC50A1, EFCC1, DCN, KNSTRN, NAP1L2, CADM3, USHBP1, APOLD1, CYP1B1, JDP2, KANK1, LRRC4B, RAD54B, RBL1, PLPP7, MRPL12, GLIPR2, ADAMTS5, KIF24, ZNF106, STIL, PRELP, ZHX1-C8orf76, NCS1, REEP2, CENPK, SEMA4F, CAPN6, NLGN1, APBB1, GATA5, JCAD, TBL1X, FIRRM, NGFR, SEMA3G, BOP1, ZNF154, ZGLP1, TRPS1, PITPNM2, DGLUCY, ETS2, RNFT2, UBALD2, GPRASP1, FAXDC2, MROH8, KLHDC7B, ZNF92, SYNPO, CDCA4, LARGE1, EML1, ZFP69B, SLC38A7, WDHD1, PI16, SYNM, RUMY2, FGFR1, POPDC2, CCDC34, ZWILCH, AQP1, IRAG1, DLG2, PILRB, TPST1, FAM111B, TAL1, TGFB3, RASL12, LRRC45, DTL, COX7A1, RIPPLY3, ADAMTS4, NEURL1, RNF122, NAGS, KIF14, IER5L, GTPBP3, PREX2, DENND5A, ADCY9, ADRA2A, CD302, FBXL22, GAS7, SLC26A6, AR, HGF, ICA1L, BOLA2B, CX3CL1, EBF2, PNKP, KLF6, UBE2S, CILP, ARHGEF15, RTL5, WDR4, TMC6, CFL2, SLC4A11, AKAP6, ANG, CCN5, TK1, MAL2, SLC23A3, ACVRL1, DIP2C, MYOCD, LRCH1, SERTAD1, XRCC2, TENT5A, COL21A1, DIAPH3, DNAAF9, CDCA3, SPATA6, PPP1R14A, SLC39A11, GLI2, CPB1, SCN4B, GFRA3, FNBP1, MAP1A, SHMT2, SPTBN4, ACY1, UGCG, ZHX3, KIZ, PARM1, ASXL3, LRP1, FBXL7, TRIB1, GYPC, FAT4, PRDM16, PRRT2, TNS2, HCN3, DES, ASB5, PSMG3, MEDAG, NES, KLF9, SVIL, JUNB, SBDS, H2AC11, RECQL4, PROSER2, CCDC69, NAP1L5, FYCO1, IQGAP3, FILIP1L, JAM3, KIF13A, KLF10, KCNN2, PPP1R16A, AMOTL1, EEF1A1, SH3D19, RHOB, SHISAL1, PER3, PODN, TMEM220, RASD1, RGS20, NDC1, KCNIP4, HSBP1L1, MYC, NALF1, NEGR1, TMEM119, STXBP6, CPQ, MT1A, COL7A1, RHBDF2, PCSK5, ETV4, NUF2, CKS1B, IL6, MAP1B, ADGRB3, RUNDC3B, HIF3A, SMYD2, RBFOX3, ARHGAP39, TPPP3, UBL3, SMIM10, TP53INP2, BCL2, HOXB7, DDIAS, C1QTNF2, SELE, GPR19, MIIP, PPM1L, WNT2B, MYOM2, TSPYL1, SKP2, CPED1, H2BC7, DACT3, CDC25C, IER2, CIDEC, C8orf88, COXFA4L3, ERCC6L, PNMA1, KCNQ5, IGSF9, GEM, HPGDS, KLC3, PRSS16, CTSV, ATRNL1, PSD, FOXP2, SETD7, SFRP1, RAC3, BICDL1, ARHGAP6, EEPD1, CCDC80, PITX2, CCNE2, GEN1, CCNB1, SPTBN2, ABCA6, TNFRSF25, NUDT5, PLA2G4C, NR5A2, TBC1D7, ITGA7, ATP13A2, MTBP, TMX4, PRKAA2, MANF, CRISPLD2, ENPP2, TNXB, SLC35F2, CKLF, TLE4, SCUBE3, AFF3, COL4A3, PCK2, ADAMTS9, CCDC14, CALD1, MAGI2, EPHA3, TMEM240, CPEB1, FAM227A, PRKACB, PEG3, PYCR3, SH3BGR, SCRG1, MAPK4, PELI2, DISP1, PIP5K1B, MIEN1, CACNB4, GRB7, RASL11A, FAM180A, EDNRB, STX2, LMO3, FCER2, ARHGEF6, PDGFD, CCNA2, ROCK1, TMEM255A, SOX7, PRKN, SLC2A4, CAP2, CLYBL, ST8SIA1, BRI3BP, GNG7, RADIL, AKAP13, RGN, PTGIS, BRIP1, KCNIP3, MRM1, H3C10, MS4A2, ABCA8, DUSP8, SPEG, IL16, HASPIN, TMEM184A, THRA, MYADM, DIXDC1, ASPA, NICOL1, OLFML3, CACNA2D1, CNN1, PRSS8, CCDC102A, CDT1, EPN3, CDKN1A, PRDM11, ARHGEF9, C10orf143, CD99L2, LONRF2, PDE4B, PNMA2, ARHGAP10, GAB2, SOSTDC1, PMP22, SGCA, TUB, H2BC4, PNMA8B, ECT2, TTC28, NAALAD2, CHST9, ZHX2, GINS1, MEOX2, GPRIN1, PGM5, UST, NBEA, ABCC4, HBEGF, UBXN11, GRIK5, CDC6, IQANK1, PLEKHO1, DBF4B, FAM110D, CREB5, KIF20A, NRN1, BMP5, ACAT1, FCN1, PCDH7, RNF180, NRXN2, IL22RA1, TMEM273, SASS6, MFAP5, SLC33A2, SETBP1, HSPB7, GRAP2, GTF2IRD2B, LPP, F11R, TCEAL2, FAAP24, ACTL6A, ADCK5, NACC2, CNKSR1, ADH1B, PDGFRA, TTLL7, DENND2A, C1orf21, ADRB2, LDLRAD4, H2AC8, LAMC3, PECAM1, SPAG5, CCDC3, SLC16A4, ZNF695, SEMA3A, GRHL2, SFN, TAC1, ARHGEF39, RELN, TOP6BL, NECAB1, TENT5C, RNASE4, TCEAL7, NRG2, MAT2A, ITGA1, ORC1, KLHL13, C10orf95, NRXN1, CDO1, ZFPM2, TFAP4, CCNO, PER1, RAB37, CALCOCO1, ITGA9, MYLK, CAV1, MGLL, IL6R, FAM107A, PAFAH1B3, TOP2A, FCHO1, CYB561, GPT2, DPP3, PCSK7, RUMY4, PTCH2, APOD, MYO18B, TSPYL2, NFE2L3, CEP131, DHRS13, BCO2, TNNT2, EYA4, RCC2, PDE1C, TPX2, C1QTNF6, NTNG1, NR4A3, NAP1L3, PDF, PROX1, TSHZ1, SOX11, FANCB, SYPL2, NOVA1, SLC24A2, RECK, MYH3, CKAP2, SLC5A6, FANCA, DOK6, ZNF540, NOSTRIN, CHEK1, CDC42EP3, MTG1, AKAP19, EVA1C, TFAP2C, GARNL3, GNG11, MN1, PCGF1, HECTD2, PDIA4, LIG1, CRTAP, CAMK1, CNRIP1, ARHGAP11A, NUSAP1, UNC5C, ZNF724, EZH2, MPZ, POP7, KLHDC1, TMEM88, PDZRN4, PLK4, C22orf23, SPON1, DSCC1, GGH, ACOT4, CEP126, WDR97, KRT24, H2AC25, CSF3, CPA3, CEP152, HBA2, DBNDD1, CDKN3, TPSD1, CD93, LRRC32, ERG, LIX1L, TACR2, FANCD2, SMOC2, NCOA7, MTFP1, CHRDL1, TMEM145, ADGRD1, LAMB2, HMGA1, BHMT2, CPXM2, PALM, DPYSL2, FBXW9, HDC, NAA40, BRCA2, H2BC11, ANKRD44, KDM6B, CENPM, CDC37L1, KCNQ4, ATAD5, MRGPRF, CHIC1, DONSON, INAVA, PJA2, EME1, H2BC8, STAC, IGDCC4, SNX10, DYRK3, F12, H2BC5, TAFA2, EMP1, ARMCX1, MAPK15, SLC5A7, P2RX1, THBS1, PALLD, RFX2, CNNM1, PDK4, ABCB1, TTYH3, STK31, MKX, OCIAD2, PLA2G4A, INCENP, F13A1, ITGA5, HSPA2, NTRK3, FOSB, PBXIP1, VIM, IGIP, RASGRP2, RERG, SCN3A, HPSE2, RIC3, PRDM5, GREM2, RNF150, SSPN, TEK, CPE, CXCR2, VEGFD, ABCB4, PKD1, MKI67, ADGRL4, ZDHHC23, CDIP1, AURKA, ALDH2, ESPL1, CLIP4, GPR155, MEIS1, CBLC, PDZRN3, TFAP2A, ESRP1, EDNRA, MEOX1, FANCG, DNA2, EFNA4, NME1, CNTN4, LMNTD2, JAM2, MAP3K20, ADIPOQ, VIT, KIT, PPP1R35, ECRG4, PLEK2, FREM1, CES1, C2orf15, PSRC1, EPHA1, MKRN2OS, PRDM8, CTSG, PLA2G5, CNTNAP1, TSC22D3, ISG15, LDB2, PCDH10, CCN2, PRKCB, CHAF1B, C1QTNF7, MATN3, SSC4D, MFAP4, PASK, SH3RF3, PLPP3, GPM6B, MBD5, CLEC1A, E2F7, BCL2L12, CD248, WDR90, RHEBL1, ADAMTS8, CELF2, CORO1C, GFRA1, PCSK2, INPP5A, GRB10, DUSP5, CORO2B, SLC52A2, SBSPON, MPDZ, CNKSR3, KIF15, IGFBP6, FAM117A, TNNT1, KIAA1671, TRAF4, NDN, SNED1, UBE2C, CCDC60, OIP5, PRR19, CDCA5, RARB, ACACB, TLN2, ANK2, BDKRB1, DCBLD1, POLD1, HPD, TCF19, TPSB2, PLIN4, C16orf89, TARBP2, SMUG1, AARD, SLC25A10, TRMU, PDE7B, LGI4, SBK1, DNAJC18, BNC2, CRYBG2, KBTBD11, PIK3R1, SDC3, ZEB2, ATOH8, TES, CYGB, CEP112, DACT2, FANCI, REM1, LIPG, CFP, PTTG1, GINS3, FEN1, MYOC, MINAR1, SNRPF, TNNI1, TMEM100, HUNK, ZDHHC11B, RPS6KA1, ST14, ISL2, CIP2A, TRIM59, PPP1R12A, RAB9B, CACNB3, DUS1L, CDKL1, C19orf73, MAMDC2, GNAO1, COL4A6, CCNF, GPR135, ARHGAP24, EVPL, CCL14, COMTD1, CRYM, PRKCZ, MDK, SNCA, APCDD1, CYTL1, ZNF385B, ITGA8, FOXF1, RANBP1, NECTIN4, PDLIM7, PRKAG2, GABARAPL1, STMN1, AP1M2, ANGPTL1, CAVIN1, LIN9, KCNJ8, ID4, GALNT15, ADAMTS19, CLU, SANBR, KREMEN2, SPARCL1, ZFP36L1, MOGS, EFNA3, TMEM125, MOAP1, MCM4, YDJC, RTKN2, JPH4, H2AX, TGFB1I1, SELENOM, COL14A1, TICRR, FGF13, TMEM132A, FIGNL1, TPM1, WDR62, KRT18, HYAL1, PGP, BHLHE22, IL11RA, LONRF1, ASB2, SSBP2, SLC16A7, TCEAL3, NEK2, FLNC, SVEP1, ARRDC4, ZBTB47, LRCH2, ALDH1B1, MAST1, DEPDC1, ESR1, ESCO2, SH3GL2, SLC25A39, RFC5, SAMD15, ZBTB21, SPINT1, AOC3, NACAD, RCAN2, LIFR, DGKG, MCM7, CDC20, RCAN1, PTGFR, RSPO2, GLI1, SMPDL3B, PAQR4, CDH3, TSHZ2, CACNB2, CCSAP, CABP1, EPB41L2, CDC42BPG, SGK1, PRIM1, LHFPL6, PBK, RDM1, ADAM8, TMEM108, ALG3, FRY, LPAR2, HAGHL, OXER1, PIEZO2, NEK1, CD69, ACTG2, FAM124A, CLIC4, COL4A4, ITM2A, PIF1, STUM, KCNAB1, AUNIP, ANKEF1, SLC45A1, ALKBH6, SLC19A1, GJC2, FLAD1, PCDHGA9, TSHZ3, GNG12, LYNX1, FBXO41, CNTN1, PTGS2, DUSP1, H4C9, SGCE, CXCL12, PKD2, ITGB3, DIRAS3, CHAF1A, PSAT1, RNF112, PLAC9, ZDHHC15, JADE1, RAB3IP, LRRN3, PDE3A, SALL4, PRSS22, NDC80, BDNF, CCDC167, ACTA2, FGF7, FBXL8, GGCT, CST2, ZNF114, SGO2, TPM2, BMX, EEIG2, ACOX2, FAM171A2, GALNT17, CDC42BPA, CLDN5, TMUB1, CENPF, TACR1, LIME1, PER2, CLIC2, C3, GSTM5, LHX5, PTX3, PARD3B, ADARB1, TSLP, KCNMA1, ADAM33, CHRNA5, FOXN3, SLC37A4, MITF, SERP2, EFNA1, CST6, CTNNA3, NCKAP1L, NAV3, ARHGEF19, RFC2, HIC1, DNAJC22, NFIB, CA5B, ITPR1, TMEM150C, ITGB1BP2, TACC1, NCALD, CKS2, EXO1, GINS2, GINS4, RASSF7, HEPH, MAD2L1, ST3GAL3, PLXNA1, STON1, TENT5B, RGS9, SYNE4, JUP, CA3, TOX2, SIRT1, MTHFD1L, SEMA3E, CDK5, ULBP2, SAMD4A, SLC12A8, GPIHBP1, AKT3, ILK, NCAPG2, ASPM, CCDC137, LMCD1, LGR6, PRAG1, MYH11, SPC25, AURKB, SDC2, OSBPL1A, PDCD4, LURAP1, STK40, CARD14, KIF19, ADM2, H1-3, LRRN4CL, SLC2A3, RMI1, RASSF3, ZNF296, ACSS3, RACGAP1, ZCCHC24, ULBP1, BIN1, TAMALIN, MTFR2, SOX5, VAMP8, ZNF726, MVK, GNA14, STXBP5L, AP1S1, PAM, ATP8B2, LRP8, TSPAN11, SHCBP1, UBE2T, DYSF, ADCY4, PTPRN2, ROR2, NR4A1, ENTREP1, MMRN1, TRIM63, PRRG2, H2AC7, PCLAF, TMEM35A, CPEB3, LBX2, CCM2L, BAIAP2L1, POLR2H, CCL2, CTSF, CD34, RGL1, FAT3, GSN, DDX39A, NLGN3, RAI2, DPYSL3, LIMS2, SYBU, FBXL6, WLS, WDR76, DLGAP5, ZGRF1, CASQ2, THSD4, MRPS12, HOOK1, HILPDA, BMPER, RANBP3L, HIPK3, ANTXR2, TSTD1, SDF2L1, SLC25A23, ANO9, HMMR, FOXO1, TRPC1, CLIP3, MIF, HSPA12A, TSPAN18, PTCH1, RFC3, CCDC150, ARID5B, MAFF, CLSPN, TEAD1, NXPH4, P3H4, CHRNB1, LSR, ANLN, HAS1, PYGB, FAM229B, PHACTR1, RPS6KA5, CNTFR, SATB1, PBX1, TTC22, VSTM4, KCNN3, ARHGEF25, STAP2, FAM149A, TCIM, RUSC2, SOBP, TLN1, GHR, NPR3, ABCA9, GLP2R, A2M, B3GNT4, SDC1, H2BC9, RYR3, CFD, TACSTD2, MEF2C, ITIH5, GPAT3, KIF26B, ASF1B, SLMAP, LPAR1, ATAD3B, IGFBP5, YIF1B, ABI3BP, DSG2, MAPRE2, H2BC18, DHCR7, GMNN, RAMP1, F10, RAB11FIP4, REEP4, PHKG1, MID2, CENPH, SLC66A1, GABRD, PLIN1, MAOB, C18orf54, NKD1, E2F8, SLC8A1, SAC3D1, SIRT7, HELLS, VGF, PKMYT1, LATS2, STEAP4, ADGRA2, RCBTB2, DLC1, FHL1, WWC1, IGF1, SLC25A22, ECM2, SLC9A9, IL34, RRM2, CBX8, MATN2, KCTD12, KLRB1, F8, BOC, LTBP4, CAMK2N2, POC1A, ZNF600, TBX5, PKIG, AP1G2, BTG2, PPP1R14C, CACNA1H, ZEB1, MEIS2, PRICKLE2, PFKFB4, SIX4, MTURN, RPS6KA2, CAMSAP3, CLEC4G, CDC45, SMAD7, LRRC49, BLM, WEE1, CCSER2, SMTN, ADGRG1, H2AC20, SLC22A3, ARHGEF26, POLA2, SELP, CDS1, FGL2, NR2F1, LAMA2, RUMY1, HOMER3, PIERCE1, DDX11, STRIP2, TRAIP, OLFM1, BEX1, PYGM, EPHB1, RUMY3, ANO7, DAAM2, KLHL21, KIF13B, DEPDC1B, ZNF692, ZNF738, WDR54, BCL2L2, RGS11, NEXN, NCAPH, EBP, RGS5, ATXN1, COL10A1, UNG, ABCC9, RAB23, PLCD4, AKAP12, NPAS3, RAB44, TEF, MGME1, PLCL1, CST1, SKA3, SHF, TEPSIN, CKAP2L, RCAN3, NFATC2, TMEM44, TSSK6, ITPRIP, TCF4, NDNF, NFKBIZ, S1PR1, C5orf46, PAMR1, ROR1, JAKMIP3, ATL1, IER3, BUB1B, TPSAB1, SYT11, RAB25, HSPB8, MAPT, ZC3H12B, MT1M, TRAF2, SOWAHD, HACD1, HJURP, BRCA1, ATP2B4, RORA, CATSPERH, RND1, IL33, TIPARP, SMARCD3, EPHA7, WFDC1, CSRNP1, DOCK11, DBF4, IBSP, SELENBP1, ABRACL, HDAC10, ZNF385D, SPRY2, PPARGC1B, GALNT6, RNF145, PACC1, RAB30, IL33R, KHDC4, ZDHHC12, NTRK2, PPP1R15A, CYBRD1, PID1, CRYAB, NUDT7, DSN1, RBPMS2, JAK2, GALNT16, FAM162B, CREBRF, SMAD9, GPER1, CCDC134, CHAC1, GPC6, ELN, CCNE1, PKNOX2, TSPAN2, AGMAT, PIPOX, DNAJB5, SCARA5, TANC2, LMNB1, TFR2, CDCA7, SACK1H, ACTC1, KCNB1, FAM13B, TACC2, NT5DC3, CLEC10A, KIFC1, DDR2, SOX17, CDH17, NCAPG, RHPN1, EMILIN1, LSM4, CCN1, C1orf53, KIF18B, EGR3, TRIB3, CENPI, DYNC2I2, CENPE, LDLRAD2, MICU3, NR4A2, IFFO1, KPNA2, KMT5C, SLC39A4, GADD45B, BLOC1S3, GTSE1, ITPR3, KRT7, CHRM3, ZWINT, PCDHB15, CDC42EP2, APOC1, H2BC17, TDO2, PRX, CENPU, H4C5, TAGLN, STARD8, SLC24A3, FAM13C, NR3C2, POU6F1, OTUD7A, XRCC3, ARHGEF17, CAVIN2, CD200, DRAXIN, PPP1R16B, SOWAHC, NTF3, CYP2U1, CENPN, PNPLA7, CFAP119, MEX3A, CTU1, ZMAT1, E2F1, H3C8, RAP1A, HMGB3, NCAM1, KCNMB3, TYMS, PNRC1, TTK, CPT1B, INMT, THSD7A, DTNA, CSGALNACT1, NTN1, FBXO30, CACHD1, DTYMK, RHOV, ENDOU, MPV17L, CD55, NIBAN1, KLHL35, KIF22, ADAT3, MBNL1, SCN11A, PABPC1L, ODC1, MYCT1, IGSF10, HSD17B7, SCD, LEPR, SGCB, BMERB1, TNIK, MCM10, MAP3K8, PGR, NPTX1, SERINC1, CHTF18, NFIX, KIFC2, DIO3, CNGB3, C2CD4B, PCDH19, CYP27A1, SIX1, PIP4P2, ECE2, RORB, SERINC2, RBP7, ARB2A, POLR1G, ISL1, CDH24, ANXA6, EBF3, ADCY5, SCN7A, KCNH2, KNOP1, STARD9, PDXK, MPP7, PTPN3, NIPSNAP3B, TIPE3, C3orf70, GPBAR1, MASP1, PLK1, KLHL41, SPRN, LBHD1, EBF1, RCC1, ZDBF2, MEN1, PLSCR4, CCDC18, CNPY2, TGFBR3, ADCY2, GFRA2, FZD7, SYTL3, ROCK2, GJB7, COL11A1, VWF, MYRIP, AOX1, KCNJ12, NFIA, LRRK2, KIF4A, IGSF9B, RGMA, CHRM2, ECSCR, ATAD3A, SSTR1, SNRPB, CALR, NMB, RHOJ, H1-2, POLE2, KIAA0232, CCNB2, MBOAT7, SRD5A1, NFIL3, SYNC, HGH1, ZNF675, H2AC13, CHRD, USP12, SELENOP, RGCC, MEF2D, LYVE1, LLGL2, CDK1, REV3L, ZNF468, PCDH18, HSPB6, TMTC1, PLPP2, FERMT1, PCOLCE2, CRY2, CNGB1, PTGDS, NRIP2, PPP1R12B, LDB3, EID3, LMOD1, KANK3, OXLD1, TUBG1, ZC3H12C, OVOL2, CKB, NAALADL1, MCAM, CENPA, KIF18A, CBX7, CDC7, PTPRD, TMOD1, SERPIND1, SYNPO2, INHBB, NPR2, ACKR1, EGR1, CFH, GALNT3, SCN1B, C20orf204, SOX8, FLNA, SORBS1, HLF, HSD17B6, SGO1, FAM50B, HABP4, SLC35A2, RAD54L, EPCAM, BUB1, ATAD2, NUDT8, ACTN2, CSPG4, PCNA, P2RY14, RAD9A, BID, CAMKK1, CD1C, HSPA12B, FAM110A, KLF4, TROAP, OLFML1, ZNF497, E2F2, LMNB2, WNT3, ORC6, CD79B, VAMP2, CLCN2, SSC5D, FAIM2, AMPH, IL6ST, CENPL, SAMD10, KLHL15, STARD13, MIDN, HAND2, GRIN2D, TCF21, ATP8B4, FCER1A, MYO19, HAAO, HMCN2, MSX1, S1PR5, FASN, CASP2, JAZF1, INSYN1, GPRASP2, RAD51, TRPC4, PHYHIP, CPEB4, SPRY1, VSIR, POPDC1, POLQ, GNAZ, SLC25A4, UCK2, SPAG4, CHRNA1, LCA5, CLDN7, RGS2, SH3BP2, KIAA0513, DMD, SKA1, DENND2B, ANGPTL2, FAM110B, CIT, AHNAK, SLC29A2, FLVCR1, UQCC3, C7, GAS6, CDCA8, CENPO, RMI2, MAP6, FZD2, PLEKHH2, ATF3, PSMC3IP, RND3, NEURL1B, LRRFIP1, KCNK3, PRKG1, TOR2A, PDLIM3, MAPK13, RSRP1, SORBS2, PRDM6, CH25H, EFEMP1, EIF4EBP1, CDON, ZBTB4, RAD51AP1, RGS19, CCND2, B4GALT3, USP43, PPP1R13L, ZNF516, BAG2, PDE2A, RASSF8, MCM5, SERPINF1, GPC2, S100B, SASH1, MIS18A, SH3BGRL, KDF1, BBC3, SOD3, RBM24, EVA1A, SMIM10L2B, CDH19, ABLIM1, PHYHD1, REEP1, TEDC1, KIF11, LTBP3, HSPG2, GFUS, SOX6, SPART, GPR183, SLC25A25, DPT, EPHX1, TMEM102, H3C4, ADAMTSL1, SGCD, WNT9A, CYYR1, SPATA17, PDZD4, MSRB3, RBBP8NL, BAG3, CC2D2A, CAPN12, NFIC, MOCOS, CCDC136, FBXO6, UTRN, PUSL1, RTKN, TMEM74B, SRPX, ADAMTSL3, CENPX, C1orf159, SNTA1, UCN2, ZNF525, SIM2, PRIMA1, TEDC2, CEP55, PLCB4, INKA2, CCDC78, SQLE, PARP12, ELMO3, KCNAB3, COLGALT2, C1orf35, DNAJB4, ATP1B2, CREM, ERVMER34-1, SLC16A2, ARC, NFASC, HIP1R, TTLL11, PCP4, DNASE1L3, TNFSF12, ABCB9, RIBC2, CEP85, KANK2, TMEM160, MLXIP, DSTN, NOL4, SPP1, DSEL, COL6A2, TNRC6C, GPX3, EMCN, KNTC1, MELK, SHE, KCNMB1, FILIP1, RASGRP4, H2BC26, GRK5, TMEM238, TNNI3, ZNF25, SYNE1, PTH1R, BCHE, TUBA1A, FBLN5, TNS1, PRR11, CGNL1, RFTN2, STEAP3, FGF2, CLEC14A, FRMD3, ITPKB, SOX4, ARID5A, ZFP36, RPA3, NEIL3, HOXC6, LRRC46, KCND3, ESM1, DARS2, FYN, ANKRD35, CYS1, NCAPD2, JUND, ZNF107, TMEM8B, PPP3CB, FBLN2, MYOM1, ANO5, RBMS3, TIMELESS, PTGS1, SAPCD2, ARHGEF37, BDKRB2, RAB27A, MCM2, SLIT2, TSPAN7, DIPK2B, PRR7, PRUNE2, FOXM1, MYZAP, ESRP2, ST6GALNAC6, MXD3, PDE4D, ATP1A2, ADAMTS1, OMD, KIF20B, ARHGAP8, ENTPD1, CDCA2, PDE1A
